Gene lists read by software from the paper's tables and supplementary files (Rummagene). Names were converted to human gene symbols, whatever the organism studied; row order is not kept.

Genes (17): PDE2A, NECTIN2, TXNDC5, LIPN, TAMALIN, BMP6, AXL, IFI27, MYZAP, CLEC6A, KRT8, ALKAL2, BFSP2, PRKG1, SMIM24, CRYM, BAMBI
Column: JMV-97-e70425.nxml-Table_2-Gene

Paper: PMC12143195
